Paper: PMC11934801
Source: Rummagene, which extracts columns of genes from supplementary tables. Genes are given as human symbols even where the study used another organism, and not in the table's order.

Column: 13062_2025_Article_636.nxml-Table_1-Primer
Genes (8): ABL2 CD163 CD80 CD86 GAPDH IL10 IL6 MRC1

Column: 13062_2025_636_MOESM1_ESM.docx-0-Gene
Genes (64): ABL2 ATR AURKA AURKB AURKC BRSK2 BUB1 BUB1B CASK CDC7 CDK2 CDK6 CHEK1 CHEK2 CIT DMPK EPHA7 EPHB2 EPHB4 ERBB2 FGFR4 HSPB8 HUNK IRAK1 KIT LIMK1 MAK MAP4K4 MAPK10 MAPK4 MELK MET MYLK NEK2 NEK3 NPR1 NUAK1 PASK PBK PDGFRB PDK4 PIM1 PLK1 PLK2 PLK4 PRKAA2 PRKCB PRKCG PRKDC PRKX PTK7 RIPK2 ROR2 ROS1 RPS6KA6 SPEG SRPK1 STK3 STK32B TRIB2 TRIB3 TRIM24 TRRAP TTK
